Gene lists read by software from the paper's tables and supplementary files (Rummagene). Names were converted to human gene symbols, whatever the organism studied; row order is not kept.

Genes (5): BLTP3A IRS1 PDGFC LYPLAL1 PPP1R3B
Column: v1.xml-Table_1-FASTING_INSULIN

Genes (10): PDGFC PCSK1 LYPLAL1 PDX1 PPP1R3B ARAP1 OR4S1 IRS1 FOXA2 BLTP3A
Column: v1.xml-Table_2-Unnamed_2

Paper: PMC3613127
